Paper: PMC12644194
Source: Rummagene, which extracts columns of genes from supplementary tables. Genes are given as human symbols even where the study used another organism, and not in the table's order.

Column: 784_2025_6653_MOESM1_ESM.pdf-5-Gene_Name
Genes (9): BET1L, CIMAP1A, IFITM5, NLRP6, PGGHG, PSMD13, RIC8A, SCGB1C1, SIRT3

Column: 784_2025_6653_MOESM1_ESM.pdf-6-IFITM2
Genes (8): ANO9, B4GALNT4, IFITM1, IFITM3, PKP3, PTDSS2, RNH1, SIGIRR
